Gene lists read by software from the paper's tables and supplementary files (Rummagene). Names were converted to human gene symbols, whatever the organism studied; row order is not kept.

Genes (45): BRAF SOS1 MYBPC3 IGF1 ACTN2 TPM4 RAC1 MAP2K1 TPM3 ACTB TNNT2 TGFB1 MAPK3 PDGFA DMD COL5A1 CAV1 HRAS RAF1 MYL3 RHEB PPP1CA TNNI3 RHOA MYH7 CDC42 ITGB1 STAT3 TGFB3 KRAS ACTC1 PRKCA COL1A2 PXN GSK3B MAP2K2 GRB2 TTN PPP1CB MYL9 COL2A1 TPM1 TPM2 DES TGFB2
Column: 1755-8794-6-5-S9.docx-0-Node1
Caption: by the STRING database. This network is provided as a supplementary material (Additional file **9**)  Additional file 9: Table S9STRING network data: list of protein network interactions present in STRING with high confidence score  Click here for file

Genes (44): GRB2 PXN DES MAPK1 CDC42 MYL3 ITGB1 TPM2 COL1A2 TPM4 THBS4 ACTN2 IGF1 TPM1 ACTB TGFB1 BRAF PPP1CA TGFB2 KRAS MYL9 STAT3 MYH7 MAP2K1 RAF1 TNNT2 RRAS TNNC1 TNNI3 COL5A1 MYL2 RHEB HRAS TGFB3 RAC1 ACTC1 PPP1CB CAV1 MAPK3 TTN MAP2K2 DMD PRKCA TPM3
Column: 1755-8794-6-5-S9.docx-0-Node2

Genes (15): MYL2 KRAS GRB2 RAC1 RAF1 ACTB IGF1 MAP2K2 PXN SOS1 MAP2K1 CDC42 HRAS RHOA ITGB1
Column: 1755-8794-6-5-S6.docx-0-Gene1
Caption: candidate genes involved in multiple (at least four) pathways are presented in Additional file **6**  Additional file 6: Table S6The literature collected candidate genes involved in multiple (four or more) CO-associated pathways  Click here for file

Genes (20): TNNT3 RXFP2 NR5A1 ARID5B SOS1 LHCGR MSX1 ESR1 HOXA10 AMH TNNI2 EPHA4 MAP2K1 AR HRAS WT1 BMP7 FGFR2 INSL3 AMHR2
Column: 1755-8794-6-5.nxml--Gene
Caption: CO by multiple independent literature reports in multiple species. For example, twenty genes (AMH, AMHR**2**)  Literature-collected candidate genes associated with CO in at least two independent literature reportsAMHAMHR2ARARID5BBMP7EPHA4ESR1FGFR2HOXA10HRASINSL3LHCGRMAP2K1MSX1NR5A1RXFP2SOS1TNNI2TNNT3WT1

Paper: PMC3626861
